Source: Rummagene, which extracts columns of genes from supplementary tables. Genes are given as human symbols even where the study used another organism, and not in the table's order.

Genes (163): GLRX2, SERPING1, IL13, ID2, IL2RA, IL2, VEGFC, IL15RA, NTRK2, IL15, MMP23B, RELA, MMP13, PPARGC1A, FASN, IL1A, IGFBPL1, TNFRSF9, CXCL3, CSF1, RPN2, MMP20, DNMT1, BMAL1, CXCL2, ATR, MAPKAPK5, IDE, TNFSF4, IGFBP5, PLAUR, FURIN, SEC63, NFKB2, PRMT6, MMP11, STAT3, CXCL13, HTR2A, MNT, MIF, IL7R, HMGA2, MBD3, IL1R2, KL, NTRK1, IL1B, SRR, IL13RA2, KAT6A, PRDM2, TGFB1, TNFRSF1A, CXCR4, IL7, MMP21, PLAU, TIMP2, MMP28, MCPH1, MMP16, EDN1, ALOX12, IL6, CLN8, IL6ST, IL6R, AMFR, CX3CL1, IGFBP1, LEP, CANX, IGFBP2, UCP3, MMP3, CCL24, MMP24OS, CXCL14, IGFBP6, CCN2, IRAK1, CXCL1, TIMP1, IGFBP3, HMGA1, CASP2, IGFBP7, DNAJA3, TNFRSF10A, PDE4D, MMP15, VCAM1, IGF1, HYAL2, SLC1A2, SIN3A, CXCL8, EDNRA, CSF2, TNFRSF10B, TNFRSF12A, SHC1, OSMR, LIMS1, GNRH1, UCP2, CLU, MTOR, MBD1, CCR2, MMP24, TBX3, ARK2C, TNFRSF11A, IL11, WNT16, CHEK2, ABAT, RAD54L, TRPC6, CSF2RB, EPO, AMH, MMP12, MAPK14, ENO3, CCL7, MMP1, IL24, TNFAIP1, CCL25, PML, MMP17, MMP19, TNFRSF19, TACR3, ZMIZ1, SIRT1, LRP1, MMP10, CCL27, CXCR3, TNFRSF6B, TNFAIP3, MMP14, GSK3B, IL1R1, MMP9, TNFRSF21, POLG, WRN, PRKCD, CASP9, ENG, TNFRSF18, SLC18A2, CRYAB, MMP2, P2RY1, AXL, TNFRSF4, IGFBP4
Column: mmc3.docx-0-Tracking_ID
Caption: Multimedia component 3

Paper: PMC6974790
